Gene lists read by software from the paper's tables and supplementary files (Rummagene). Names were converted to human gene symbols, whatever the organism studied; row order is not kept.

Genes (30): SNW1, HTT, YWHAZ, MEOX2, ATXN1, HRAS, YWHAG, BMI1, HSP90AB1, HSPD1, RYBP, MAPT, HSPB1, EGFR, CANX, CDC5L, GRB2, DISC1, CUL3, NEK4, JUN, SPRED1, LRRK2, ESR1, APP, FGFR3, HSCB, CFTR, ERBB2, MYC
Column: ijms-26-02078.nxml-Table_1-Gene

Genes (30): ZMYND11, F2RL1, GABRB3, LGALS8, HERC2, GLRX3, OIP5, NDN, MAPK3, PRKN, KCNMA1, SMARCB1, UBE3A, AKAP9, FGFR2, RAC1, TPM3, PTPN1, PRKAB2, CHRNA7, MKI67, CRKL, CEP128, LMO2, NOTCH2NLA, COMT, HAX1, MFHAS1, PSMB1, MKRN3
Column: ijms-26-02078.nxml-Table_2-Gene

Paper: PMC11900372
